Source: Rummagene, which extracts columns of genes from supplementary tables. Genes are given as human symbols even where the study used another organism, and not in the table's order.

Genes (5): SLC10A4 F8 CD4 SLC25A5 F7
Column: v1.xml-Table_4-Electrode

Paper: PMC13638596
